Paper: PMC12149580
Gene lists read by software from the paper's tables and supplementary files (Rummagene). Names were converted to human gene symbols, whatever the organism studied; row order is not kept.

Column: mmc1.xlsx-Table_S2-Unnamed_5
Genes (805): ANKRD42, FYB1, ASPN, ADAMTS1, DDAH1, PARVG, DPM3, GM2A, ANPEP, ALPK2, PSMD4, CPE, ITGA8, DYRK3, DDHD2, ENC1, HS6ST2, ATP5F1D, PSMC5, ATP5F1E, ARHGEF4, ALDH6A1, CIITA, MRPL17, NDUFB2, PCDH18, SCIN, MRPL23, DEGS1, GPR65, MED18, MED8, SNTB2, KLF3, AP3S2, WRNIP1, SUN2, SLC2A9, ATP6V1D, MAPKAPK3, BBIP1, HBZ, SLC25A4, POP1, C1S, SPAG1, ACO2, POLR2L, ACSL6, NUP210, TRIO, ATP5PB, RAP1GAP2, ATP5PF, TMEM132B, UQCRB, IL6, ENTPD2, CADM3, JUNB, SYNJ1, MAPRE3, HOXA9, PMPCB, COQ7, MRPL55, NOX1, MRPL33, RAB26, NTN1, PPM1L, KDELR3, PCDH19, MSI1, CRKL, KAT2A, SLC38A1, DNAH3, MRPL34, CTRC, CCN1, HACL2, PTP4A2, ADAMTS19, ITGA2, MYL1, AMOT, HADHB, MUL1, CLYBL, MRPL37, QRSL1, FAT1, DNAJB12, SH3BGR, GSTZ1, BMP1, HSPA8, CTDNEP1, BEAN1, MED29, TIMM17B, NDUFA6, WNT5B, APH1A, MYBPC3, HAS2, LPIN3, VAV2, MRPS27, GEMIN6, LBX1, RASSF9, HECTD2, ALDH1A2, HOXA10, ADAMTS12, RAB1A, RBKS, ITGB8, DPYSL2, EGLN1, ARSD, NDUFS3, PHPT1, ATP5PD, MYBL2, SERPINH1, PHACTR2, SOD3, EXOC3L4, IDH3G, PLCG2, PRDX3, TMEM138, ETNK1, RFX2, ASB16, MRPS14, STAT5B, THBS1, SDK2, NDUFA7, TMEM132E, PERP, RAB5B, ALDH7A1, HLF, IGF1, IL6ST, MDH2, HHIP, ST8SIA4, IGSF3, SRPRB, KRAS, PDE4B, DPP7, CSF3R, ACACB, MAFB, PTPRG, PTGES2, COL6A1, UQCRFS1, CHRD, ADAM8, ASAP1, HADHA, EIF4EBP1, PDHA1, SFRP4, RGS18, PHKG1, NDUFA8, ATG4A, HSPH1, FBN1, DET1, ITGA6, PLA2G4B, CDK4, RSAD2, NQO2, COL1A2, BLOC1S4, ADRA1D, APOB, C1QBP, MRPL16, DUSP5, F2RL1, DCTN3, IL1R2, KLF6, PPARG, CLPX, SLC30A7, SNX21, CAB39L, CD2AP, GATA3, DOCK5, ZBTB3, NEDD9, DHTKD1, RGS1, COL1A1, RYR2, PTPN3, CUTA, ECM2, LIF, GRK5, PARS2, AKAP12, NKD1, F2R, RRAS2, CPM, GJA1, DOLK, PMP22, B4GALT4, CDK9, ATP2B2, MRPL10, HJV, PLAU, OAZ2, RERG, DTD1, ACYP2, DLST, FCN3, CENPU, NDUFAF4, ITGB3, COXFA4, AQP3, DUSP6, MCM7, CNGA2, MRPS28, COA6, CDH5, PTPN5, DYNC1I1, ADAMTS15, MAP3K15, TRPM2, MYLK, DAAM2, ANO9, SESN1, SUFU, COL5A1, MTUS1, ATOX1, EDN3, DNAH12, EHD4, HGS, DUS2, CCNG1, PDPN, XYLT1, FBLN7, SPRY4, GFPT2, TNNC1, PLCD1, NEGR1, LAMB3, NTMT1, PDGFC, HDGF, TRA2A, SDHA, FH, ATG9B, NDUFV1, GLUL, NCOR1, CUBN, ADAMTS8, HSPA5, MRC2, BST1, ETV4, MPST, SNX7, DNAI2, ATP5MC3, HMCN1, ARSL, PSME4, BAG4, PLD5, CBR4, NFIA, DSE, CAPG, NDUFB11, MAP3K8, INA, PRCC, PKMYT1, PFDN6, BIRC2, CA5A, ASAP2, CS, CHORDC1, NID2, DCP1A, LSP1, CSRP2, TGFBR3, AARSD1, F5, NDUFB8, SLC16A3, KCNQ1, KIF4A, NCAPH, N4BP2, PSMD2, PINK1, ASB18, ANGPT1, NRIP1, CMKLR1, SHARPIN, ASB1, DAPK1, TUBB, MRPL14, SEMA5A, SLC26A2, ASB4, ATP5F1A, ADCY7, NDC1, IGFBP3, NDUFS5, GPD2, COQ8A, LARP6, KEAP1, AP1S1, SKAP1, CPXM2, GAPDH, MX1, SLC45A4, GAS6, DUSP7, SSH2, IDH2, SIGLEC1, NDUFB6, FABP4, B3GNT2, SGCA, FOXD2, RNF180, NFIL3, GPX3, EGR3, NIFK, FKBP9, GRK1, CFD, STK39, IQGAP2, SDC1, RND3, PRUNE2, FBLN1, RHOG, TRAF3, PLCD4, PLEKHM2, BCL6, SNAP47, DST, PDGFRA, PSD3, ATPAF2, KIF26B, TRIM7, SLC25A34, NDUFAF3, CD2, MEIS2, KLHL33, ATG4D, PCNT, TACR1, ITGA9, GABRR1, NDUFB5, COL18A1, OSR1, MRPS23, GXYLT2, ITGA2B, HRAS, SCYL3, CTR9, ITPK1, PRELP, NKIRAS2, EDA2R, ACAA2, GYG2, RAB23, CHSY3, IVD, MRPL13, PDK2, IGF2BP2, NR5A2, PARD6G, PLOD2, ATP5ME, FZD4, EPS8L2, LOC124903407, HELB, ADIPOQ, HTR1B, MRPL54, MAP1B, CADM2, MOCS2, YBX1, ACAD9, SFRP2, MRPL58, PODXL, DNTTIP1, NRP1, ZNF593, EIF4EBP2, PRSS23, PGLS, COL12A1, LRRC49, TBC1D8, AFAP1, PTP4A3, MRPL28, BUB1B, COX14, ITGAX, DYNC2LI1, E2F8, SLC7A5, SLC44A5, TCF4, TECTA, PKP1, MRPL2, NDUFV3, LOX, CTSV, NEBL, APOC3, UQCRC1, MCOLN1, MTERF2, TUBB1, GATA6, IGBP1, ABHD12B, VCAM1, ADSL, TLR3, MGAT5, DCN, RAD1, NLGN4X, SLC8A3, ALAD, PSMD11, TIMM21, TTN, KNL1, BRCA2, COMP, DPP4, RUNX1T1, FGD6, PSAT1, MRPL20, MBOAT1, SLC41A2, LAP3, IFIT1B, ACOT8, GSTK1, IL4I1, FOSL2, CAVIN1, PTPN1, FKBP8, CD109, NDUFAF2, MMP2, DNAJB2, NDUFC2, POU2F3, KIF20B, PLD1, APOLD1, SOD2, RPP14, HS6ST1, POLD4, ESRRG, RPS27L, ARFGEF3, DGKK, PER2, HSPA2, LSM1, DUSP1, TGFB2, FRS2, CETP, UBE4A, COL5A2, BCKDHA, SLC13A3, CREB3L2, CMKLR2, CCN2, SIX1, F10, PEX11B, TGFBI, HMGCLL1, PPP2R1A, ATP10A, SLC36A1, DRG2, PHF19, SUCLG1, BMPR1A, RBP4, ARHGEF26, PPP2R5D, GCH1, ENPP4, SRPX2, EGR1, HMOX1, CD74, ANKRD44, FGF2, GPC1, MRRF, BMPR2, EPB42, GXYLT1, SLC18A2, FKBP10, RBP1, TNXB, AURKAIP1, AHR, ATP5PO, KDR, ALDH1A3, RBM7, FLRT2, ALG12, CCR7, CTDSP1, IMPDH2, EN2, DUSP4, MED27, NDUFB7, ECI1, LOXL2, GPR63, BIN3, SCN3B, ATP8B3, NCAM1, EDNRA, FBXO21, PIK3CB, SYNGR3, GNG7, CENPF, PAOX, TOMM6, GLYCTK, NDUFS4, MRPL50, PIPOX, HOOK1, CLIP4, GP1BB, NAALADL2, TFEB, ADAMTS10, DOT1L, SFRP5, AP5B1, CHRNA1, ITM2C, PHYH, AMPD1, MYO10, POLR1C, VIPR2, ZNF653, EPHA3, TNNI3K, MEOX1, APOBEC2, NPR3, NUDT7, NEURL2, ESRRB, PSMD3, LUM, WBP4, EPAS1, NPLOC4, THOC2, CRTC2, ADRA2B, SURF1, TRIM63, BMP6, PFDN1, GOT1, BCL2, NR0B1, CTNNA1, SIRT5, MSC, MYO1E, KIZ, GABRA4, WIPI2, AK6, KITLG, KLHL24, SULT4A1, SPRY1, KCNE4, SH2B2, SIK2, SPRY2, TRIM54, DDO, GABRE, LGALS1, ADAMTS5, DNAJC19, FGG, CRISPLD2, ERF, RNF144A, CA4, NFASC, FGFR4, MSN, TMOD1, TM6SF2, CNTFR, NDUFS8, SOCS3, MRPS2, OGT, ST6GALNAC3, CD58, HYDIN, COQ9, MAP1LC3A, RPS29, MRPL51, CLCN4, COLEC11, PTPRZ1, SLC38A3, PIGS, SRD5A1, GIPC2, TADA3, NDUFS2, GPX1, UQCR10, MRPL38, CDK6, TP53RK, CD3E, MRPL35, NGFR, ALDH4A1, CDK14, PPP1R3C, GEN1, SNRK, DTX4, SLC25A29, LRP12, ATG13, PPL, CPT1B, STOM, TNNI1, ADGRF5, GRK7, ATP5F1B, PRDX6, PEX12, KSR1, IMMT, GSTO1, ACAD8, TMPRSS3, IPO13, PLK3, ST6GALNAC1, POLR3K, TEAD3, CCNB1, GPAT3, INO80C, CARD11, ITGA11, FSCN1, RASSF3, HRH2, RAB30, AIMP2, DDX28, AMOTL1, PCGF5, GADL1, ATP5MF, GGACT, IL17D, RGS12, SEPTIN10, SLC8B1, CCL21, EDEM3, REPS2, HSPA4L, CACNA1H, RAD23A, PIK3R5, NDUFS7, FBLN2, PCBD2, ATP6V1E1, SYT9, MMP16, NR4A3, PSMA6, ECHS1, MGST3, ACOT4, TGFB3, CAV1, BDKRB2, FBXO32, HTRA3, BCKDK, RIMKLB, RNF128, ST8SIA6, TXN, ITGB5, NDUFA5, RASA2, RNLS, ADGRL4, PSMA5, SUZ12, CD47, TOMM7, FBLN5, RAB24, DBI, GC, FN3K, WNT2B, PSMB3, CALCRL, MECR, CACNA2D2, MC5R, OGN, CDKN1B, ETFA

Column: mmc1.xlsx-Table_S4-Table_S4_Betweenness_ranking_results
Genes (23): ATP5MF, COXFA4, NDUFB8, NDUFV1, CDH5, PDHA1, SLC25A4, CS, KDR, GAPDH, NDUFB5, NDUFS7, ATP5MC3, UQCRC1, NDUFA6, ALDH1A2, IDH2, NDUFS3, MRPL35, PHPT1, GPX1, TOMM7, COA6
